Paper: PMC9396682
Gene lists read by software from the paper's tables and supplementary files (Rummagene). Names were converted to human gene symbols, whatever the organism studied; row order is not kept.

Column: IJPharm-54-183.nxml--Gene_name
Caption: for 40 cycles. Primer sequences are listed in Table 1 for human genes and **Table 2**  Primer sequences for the quantitative PCR for mouse genesPD-1PD-L1KRT-17IL-17IFNγIL-22TNFαIL-6IP-10
Genes (5): CD274, CXCL10, IL17A, IL22, IL6
